Paper: PMC8438153
Source: Rummagene, which extracts columns of genes from supplementary tables. Genes are given as human symbols even where the study used another organism, and not in the table's order.

Column: fcell-09-723817.nxml--Hugo_Symbol
Caption: ideas regarding the association between ICI and somatic mutation in immune checkpoint inhibitor therapy (**Table 1**)  The association between ICI score and somatic variantsFGFR3NEBPIK3CASYNE1KDM6ATTNRB1MUC16STAG2TP53BIRC6FLGATMAHNAK2HMCN1KMT2DKMT2CEP300ARID1ACSMD3OBSCNELF3DNAH11DNAH5MACF1
Genes (25): AHNAK2, ARID1A, ATM, BIRC6, CSMD3, DNAH11, DNAH5, ELF3, EP300, FGFR3, FLG, HMCN1, KDM6A, KMT2C, KMT2D, MACF1, MUC16, NEB, OBSCN, PIK3CA, RB1, STAG2, SYNE1, TP53, TTN
